Paper: PMC8985345
Gene lists read by software from the paper's tables and supplementary files (Rummagene). Names were converted to human gene symbols, whatever the organism studied; row order is not kept.

Column: 12864_2022_Article_8518.nxml--Host_gene
Caption: expressed genes, we screened a batch of highly expressed candidate research molecules such as ZBTB**1**  Information regarding the circRNAs used in RT-qPCR in this studyMAP4COPB1RBM33LMO7KLF7TAF4UBE2Q2XDHVPS33AMYEF2RRAS2ANLN
Genes (12): ANLN COPB1 KLF7 LMO7 MAP4 MYEF2 RBM33 RRAS2 TAF4 UBE2Q2 VPS33A XDH
